Source: Rummagene, which extracts columns of genes from supplementary tables. Genes are given as human symbols even where the study used another organism, and not in the table's order.

Genes (10): ATP5PF, F10, F11, F12, F2, F3, F5, F7, F8, F9
Column: ECAM2016-6872890.nxml--Common_factor
Caption: obtained from the four diagnostic methods' information were assigned to 15 common factors (F) (**Table 5**)  Common factors and their corresponding four diagnostic variables, disease nature, and organ locationsF1F2F3F4F5F6F7F8F9F10F11F12F13F14F15

Paper: PMC5204105
